Source: Rummagene, which extracts columns of genes from supplementary tables. Genes are given as human symbols even where the study used another organism, and not in the table's order.

Genes (454): NUDT7, ZNF208, VWA5B1, UBASH3A, ZNF568, SLC45A2, LAMB1, ELN, GGT1, DEMA1, C21orf58, UGT2B11, SLC25A5, HLA-DQB1, CELSR1, MRI1, CHPT1, MUC16, FRG2C, ANKZF1, IQCK, RHOT2, ANKRD36, HLA-DRB5, PLCD1, CAPZA3, OR2T8, OR2L8, NCOR1, RIOK2, COL6A6, NT5C3B, OR8D1, KIAA2012, RGPD4, ANKRD33, GEMIN4, ALDH9A1, NRAP, SPTB, KMT2C, FHL5, PLSCR3, SYNC, CCDC116, PCNT, FAM8A1, KIR3DL1, AQP7, MIA3, KRTAP2-3, FAM185A, MTRR, ZNF860, DRC1, KRT37, ABCB6, VCF2, SLCO1B1, GSTZ1, SERPINA7, OR2F2, CCDC85A, MICALL1, LEFTY2, POTEG, FOXD4L5, UBQLN3, BTBD16, THSD7A, POTEF, AZIN2, HHIPL2, GJB4, STAB2, NEB, NAALADL2, EXPH5, IGSF3, NLRP5, TRIM47, VARS2, SHLD2, WDR55, DLAT, OR4L1, SLC22A9, ZNF221, OR10T2, SLC22A24, APOL5, TIMCC, CORO2A, TRIM66, MND1, JUP, CARMIL2, ACTRT2, CACNA1B, TUBB1, CABS1, KRT6C, NUDT6, LOXL4, KDM4E, PABPC1, FAT2, COL4A4, TIMELESS, OR1J2, LIPI, HRNR, TFPT, KRR1, CROCC, CEP70, TOP1MT, CALHM4, QSOX1, CYP2C18, PIF1, PAPLN, SEMA3C, TTN, SEC14L3, OR10J1, OR51L1, DNAI7, ANLN, MOV10L1, SLC22A14, OR4C3, CES3, OR4X1, COL10A1, TEKT4, OR8B2, OR51B5, ADGRV1, SPATA31F1, LMO7, SLC26A1, MUC20, OR5M11, OR4C15, LGALS3, ZNF737, OR1I1, MKI67, TSACC, GOT1, ZNF703, SLC15A2, CTDSP2, UTP23, TNFAIP3, EDDM3A, ABCA9, HLA-DRB1, ADAMTS5, KLHDC4, HEATR1, GAA, HSPA6, OR5V1, VWA8, UGT2B10, CHIA, ABCC11, PCDHB11, PRUNE2, ZNF717, OR52N2, OTOP2, VN1R4, OR3A1, SPNS3, PLIN5, HYDIN, KRT78, LTBP1, COL6A3, PLBD1, NBPF3, TAS2R19, FHOD1, PCDHGA8, ALPK3, CDC27, NFXL1, TBC1D32, CD3G, OR4N4, OR4K14, GBP7, AQP12B, OR1L6, C15orf40, CUBN, SERPINA1, OR1A1, TMPRSS4, NOC3L, FBN3, ARL5C, SUCLA2, MC5R, CFAP77, EPHX2, MTCH2, KRT32, FREM2, OR52N4, TRIP11, PKD1L1, SUN2, TRIM26, DNAH3, RAD9A, KRTAP10-1, CHIT1, ENPP5, HELZ2, CGAS, PRSS48, MYADML2, SPAG17, PRAMEF1, AK9, UBD, OR6B2, NSMAF, OR14I1, NIPSNAP3B, SLC22A10, COL6A5, PIGC, OTOR, SURF6, CEP68, MYO18B, OR52B2, HMCN1, MS4A6E, DNAH2, DEFB108B, DNAH8, LGALS2, IPO4, OR2T34, SLC12A3, CCDC138, GBP3, KMT5A, HSPG2, OR4B1, INPP5B, FBXO36, CPT2, DDX60L, PRKRA, PADI1, REEP6, SYT8, FAT4, APOB, USP17L2, DRC3, TLR3, CHD1L, SPMAP2, ATP10A, KRT18, UTP14C, ADGRF4, KATNIP, PTCHD3, PIK3C2G, CNTNAP3, GALNTL5, KCNG4, KRT6B, DNAH10, ZNF335, AGAP4, FSIP1, ZNF571, MCPH1, PIBF1, TPD52L3, ATAD3B, LOXL2, CD5, ADPRHL1, ABHD14A, DNAAF8, RGPD3, OR2T3, NPIPB6, CFAP68, MAP2K3, CETN1, ZNF573, TARM1, FICD, SLC6A20, CTBP2, KRTAP10-11, EGFL6, SLC9B1, SMYD4, ALDH1L2, MLPH, RASA4B, LPA, LILRB5, DRC9, MS4A13, NBEAL2, OR1Q1, PRSS1, OR4F17, SLC22A16, AHNAK2, DRC5, COL11A2, ARHGEF19, KCNU1, OR5AU1, EEFSEC, DOCK8, WDR72, OR52D1, CAND2, MYO5A, CDH23, RAD17, EPHX1, CES1, ZNF239, OR51Q1, TMC6, CISD2, SYNGR4, HSD17B1, EPS8, FUT3, VWDE, OR2T2, DNAJC13, DOCK6, KRT77, OR5A1, ALPP, OR51G1, KIF1B, MUC5B, NXPE1, DLGAP5, MYH4, FSTL5, OR5AN1, IRAK2, SPATA3, OR5K3, UIMC1, ZNF493, FRG1, PSG2, OR2C1, IL17RA, CSF2RB, OR2M7, PIGX, GOLGA2, SDCBP2, NPIPB15, OR13C5, OR52E2, YBX3, SLC5A9, OR2A5, KRTAP1-3, MACC1, PXDNL, HSD17B4, OR2B11, FYB2, PCDHB7, OR13F1, FMO1, MYH6, CFAP69, TSBP1, HUNK, UQCRH, NOC4L, ZNF736, ATAD3C, HLA-B, GXYLT1, LARP1B, MAGEF1, PZP, PRODH, KIF9, CFHR2, TTC27, KRT3, DZIP3, HNRNPA1L2, KRTAP5-8, CA6, CCT6B, AGT, OR10H1, HPX, MRGPRX2, NDUFS2, KRTAP5-5, OR14C36, PYCR3, TMEM82, ITGAX, PNPLA7, ALDH1B1, OR8S1, PLA2G4E, RASSF7, SLX4, MANBA, OR4S2, OR51B2, TGM4, NBAS, OR52W1, OR56B1, CCDC137, S100Z, ADAMTS7, OR11L1, SERPINA10, HLA-A, PABPC3, CLCA2, OR52I2, TRAP1, PRR32, CLTCL1, ARHGAP15, SNAPC4, SVIL, POTEC, OR6S1
Column: 439_2020_2132_MOESM8_ESM.xlsx-S5_Table_known_SNVs-Unnamed_5
Caption: Table S1: Pathogenic and phenotypic variant analysis in the Kazakh based on the findings in MJS genome. Table S2: Z and f3 values of MJS in an admixture f3 test. Table S3: Mapping statistics of MJS genome. Table S4: A list of the variants in MJS's mtDNA. Table S5: A list of non-synonymous known deleterious SNVs confirmed by SIFT, Polyphen2, and PROVEAN prediction methods. Table S6: A list of non-synonymous novel deleterious SNVs confirmed by SIFT, Polyphen2, and PROVEAN prediction methods. Table S7: SNVs predicted to be pathogenic in ClinVar database (v20170130). Table S8: SNVs related to drug response in ClinVar (v20170130). Table S9: Kazakh genomes ADMIXTURE components. Table S10: Phylogenetic distance score matrix of genomes (XLSX 1104 kb)

Genes (25): HLA-DQB1, ZSCAN21, PRSS1, SELENOO, ZNF717, CFAP65, VANGL1, TLR5, ABCA13, OR11H4, DDI1, CD58, PABPC3, CTBP2, RIPOR1, PHLPP1, ADAMTS20, BMP8B, MPDZ, ATP2A1, KRT18, UMODL1, HYDIN, FAM227A, HOOK2
Column: 439_2020_2132_MOESM8_ESM.xlsx-S6_Table_novel_SNVs-Unnamed_5

Genes (45): SLC6A20, KLKB1, GAA, IL7R, ADAMTS13, CAV3, GALT, IL4R, HEXB, PRSS1, ABCA12, POLH, CFH, SOX9, EHBP1, WFS1, BTD, DUOXA2, IRGM, SCN5A, FCGR3B, LOXHD1, CST3, CYP21A2, FGFR4, NOS3, NPHS2, FMO3, F5, BBS2, C1GALT1C1, EPOR, GHRL, PRODH, HNF1A, PRNP, DBT, KCNH2, MAG, F13A1, SERPINA7, HPD, ELAC2, HSD17B4, DPYD
Column: 439_2020_2132_MOESM8_ESM.xlsx-S7_Table_Clinvar_pathogenic_SNV-Unnamed_5

Genes (50): MTHFR, SLCO1B1, ABCC4, KCNJ11, DPP6, GATM, HAS3, CRHR2, CCHCR1, VKORC1, C8orf34, CYP2C19, CBR3, XRCC1, EPHX1, CYP2B6, CETP, TAS2R38, GNB3, NEDD4L, F5, NAT2, OPRM1, COQ2, CYP3A4, IFNL4, POLR1G, MTRR, PTGFR, NT5C2, HTR1A, ERCC1, FDPS, GRIK4, ABCB1, UGT2B15, SCN1A, HTR2C, XPC, CYP2C9, HTR2A, SOD2, FSHR, FCGR2A, FKBP5, SLC47A2, EGF, ADRB1, GSTP1, CYP1B1
Column: 439_2020_2132_MOESM8_ESM.xlsx-S8_Table_Clinvar_drug_response-Unnamed_5

Paper: PMC7170836
